Source: Rummagene, which extracts columns of genes from supplementary tables. Genes are given as human symbols even where the study used another organism, and not in the table's order.

Genes (5): POU5F1, SLC25A5, SOX2, NANOG, GAPDH
Column: zbc8907.nxml--Gene
Caption: the Agilent Mx300P qPCR system and software with annealing of primers at 60 °C (**Table 2**)  Primers used for qPCRGAPDHCYCLOPHILINβ-ACTINOCT4SOX2NANOGANT1ANT2DNMT3b

Paper: PMC5448124
